Paper: PMC9880439
Gene lists read by software from the paper's tables and supplementary files (Rummagene). Names were converted to human gene symbols, whatever the organism studied; row order is not kept.

Column: Table_1.xlsx-diffgene_HSPC_submit-gene
Caption: change ≥1.0, ≤-1.0, false discovery rate [FDR] ≤ 0.05 ( Figures 3A, B ; **Supplementary Table 1**)  Click here for additional data file
Genes (72): ACSL1 AHSP ALOX5AP AQP9 AREG ATF7IP2 BASP1 BLVRB C5AR1 CA1 CEBPB CEBPD CMTM2 CSF3R CTSS CXCR2 CXCR4 DUSP1 EVI2B FCGR3B FOS FPR1 FYB1 G0S2 GCA H1-10 H1-2 HBB HBG1 HBG2 HSP90AA1 IFI27 IFITM2 ITM2B JCHAIN JUN LILRB3 LITAF LRRK2 LY6E LYN MCL1 MME MNDA MYL4 NAMPT NCF1 PF4V1 PLAUR PRDX2 PTGS2 PTPRC RESF1 RGS2 RIPOR2 RNF149 RPS10 RPS4Y1 S100A11 S100A12 S100A8 S100A9 S100P SAT1 SLA SMAP2 SMCHD1 SOD2 SORL1 SRGN TMEM154 TYROBP
